Paper: PMC7076865
Gene lists read by software from the paper's tables and supplementary files (Rummagene). Names were converted to human gene symbols, whatever the organism studied; row order is not kept.

Column: 12906_2019_2787_MOESM3_ESM.docx-0-Gene_Code
Caption: ingredients in CKI is shown in Table 1. The active compound-predicted target network (Fig. **3**)  Additional files 3: Table S3. Target of CKI Compound
Genes (168): TLR2, MMP3, MBNL3, CTSL, MAPK14, CPA5, CA3, CCNE1, MAPK1, AKT2, PDK1, MBNL1, SRD5A1, PTPN1, SOAT2, SLC6A2, KDM4A, GNAS, DRD2, CPA1, PTGS1, CDK6, SGK1, CDK2, CPA4, PRKACA, KCNH2, FES, PTEN, ERBB2, MTAP, CTSV, ADORA2A, SLC5A1, XDH, HPRT1, CHRNA1, RIPK2, PRKCA, SLC6A3, P2RY1, PIK3CA, PECR, KDM4B, ACP1, ADORA1, OPRK1, AR, LMNA, CA2, NFE2L2, KCNH7, PAK2, FAAH, IKBKB, MMP9, CDK1, MAPK3, TYR, ADORA2B, PRKCD, HSD11B1L, FOLH1, DRD4, OPRM1, LGALS3, RAF1, CPA2, MAPKAPK2, PTK2, CHRM2, MAPT, CHRNG, PIK3CD, BRAF, CDK3, MAPK8, CHRNB3, CPA3, ERBB4, CDK4, ACACB, PIK3CG, CHRNA3, HSD11B1, CA12, PGR, ACACA, CTSS, SRPK2, CHRNB4, ACHE, CHRNB2, CHRNA7, MMP27, OPRL1, PNP, MMP10, DRD3, IGF1R, TSG101, MMP2, ESR1, CA14, CA7, ADA, NAALADL1, ALOX5, CBX1, KDM4D, BCHE, KDM4C, APRT, MMP1, DCT, CHRNA5, PTPN2, CHRND, SYK, PIM1, CPB1, KCNH6, AHCYL1, CCND1, OPRD1, MMP8, HSP90AB1, NAALAD2, GDA, MAP2K1, SRD5A2, ITK, GSK3B, AURKB, CA9, AHCY, PRKCG, JAK3, ROCK1, TARDBP, PRKCB, CPB2, AHCYL2, AURKA, CRYZ, TDP1, HIF1A, CHRNA2, PRKCQ, CHRNB1, KDM4E, CHRNA6, MBNL2, SOAT1, MAPK9, CHRM4, CHRM1, PRTFDC1, LCK, CHRNA4, TLR4, CA13, CHRFAM7A, CTSK, EGFR, MAP3K5, CA1, AKT1

Column: 12906_2019_Article_2787.nxml--Protein_Name
Caption: GC were retrieved from the TTD, OMIM, PharmGKB, DigSEE, and DisGeNET databases (Additional file **2**)  Information on molecular dockingAKT1CCNE1CDK2CDK4CDK6EGFRERBB2IKBKBMAPK1MAPK8MMP2PIK3CARAF1
Genes (13): MMP2, ERBB2, CCNE1, EGFR, IKBKB, CDK2, RAF1, MAPK1, CDK6, PIK3CA, MAPK8, CDK4, AKT1

Column: 12906_2019_2787_MOESM2_ESM.docx-0-Gene
Caption: Additional files 2: Table S2. Target of GC
Genes (28): IGFBP3, XRCC4, NOS3, VEGFA, KRAS, GPR119, CASP10, TP53, ERCC1, FGFR2, EGFR, ERBB2, GAST, CD55, RRM2, CDH1, CYP2A6, APC, PIK3CA, PON1, TOP1, MUTYH, IRF1, MET, SCN1A, NQO1, KDR, CHEK2

Column: 12906_2019_2787_MOESM2_ESM.docx-0-Gene_1
Caption: Additional files 2: Table S2. Target of GC
Genes (27): JUN, CDKN1A, TYMS, CDKN2A, TNF, MMP2, MTHFR, CXCL8, CASP3, CEACAM5, MYC, MAPK1, MLH1, AKT1, NFKB1, RUNX3, DPYD, AFP, BAX, BCL2, S100A8, EGF, ABCB1, CCND1, IL1RN, PTGS2, CTNNBIP1
